Paper: PMC11637291
Source: Rummagene, which extracts columns of genes from supplementary tables. Genes are given as human symbols even where the study used another organism, and not in the table's order.

Column: pone.0314935.s001.xlsx-Sheet1-The_correlation_coefficient_between_DSRGs; pone.0314935.s002.xlsx-Sheet1-The_significance_of_correlation_between_DSRGs; pone.0314935.s004.xlsx-Sheet1-Results_of_SVM-RFE_algorithm_in_screening_feature_genes
Genes (24): MYH10, CD2AP, DSTN, MYL6, IQGAP1, TLN1, FLNB, CAPZB, ACTN4, MYH9, NUBPL, LRPPRC, NDUFS1, SLC7A11, SLC3A2, FLNA, NDUFA11, RPN1, NCKAP1, PDLIM1, ACTB, OXSM, INF2, GYS1

Column: pone.0314935.s005.xlsx-Sheet1-Results_of_XGBoost_algorithm_in_screening_feature_genes
Genes (14): GYS1, DSTN, ACTB, RPN1, FLNA, NCKAP1, MYL6, INF2, SLC3A2, FLNB, NUBPL, MYH9, SLC7A11, CD2AP

Column: pone.0314935.s006.xlsx-Sheet1-The_ceRNA_network_of_hub_genes; pone.0314935.s007.xlsx-Sheet1-Network_of_interactions_between_hub_genes_and_small_molecule_compounds
Genes (7): SLC7A11, CD2AP, NUBPL, DSTN, RPN1, INF2, SLC3A2

Column: pone.0314935.s008.xlsx-Sheet1-Network_of_interactions_between_hub_genes_and_TFs
Genes (6): INF2, DSTN, NUBPL, CD2AP, SLC3A2, RPN1

Column: pone.0314935.s008.xlsx-Sheet1-Unnamed_1
Genes (162): MIXL1, SMAD5, ZNF83, ZNF644, ZNF324, ZNF341, IRF1, ZNF217, JUND, KLF11, TARDBP, KDM5B, ZBTB33, RARA, DRAP1, BCOR, ETS1, FOXK2, ZNF121, HMGN3, CAVIN1, ZNF76, SOX5, HDAC1, HDGF, ZNF175, CREB1, ZFP37, WT1, PPARG, INSM2, GLIS2, L3MBTL2, ZNF18, TGIF2, MTA1, NFRKB, MYNN, SIRT6, MYC, CHD1, ZNF384, FOSL2, ZNF335, CBFB, GTF2A2, CREB3, MTA2, GTF2E2, JUN, MAZ, REST, RFXANK, KDM5A, SMARCE1, NFYC, HBP1, GATA4, GATAD2A, DDX20, ZNF24, IRF2, NFE2L2, USF2, ZNF501, TRIM24, NR4A1, DEK, ZNF589, ZBTB17, CREB3L1, TAF1, DNMT1, GATAD1, ZNF423, LEF1, POU2F2, BACH1, KDM1A, ELF1, KLF9, FOXJ2, KLF7, ZBTB7A, NCOA1, POLR2H, GFI1B, RELA, TFE3, ZFP64, ZNF263, KLF4, SSRP1, DMAP1, THRAP3, NR2F2, SMAD4, TFAP4, TF, PTTG1, ZNF101, MXD4, PHF8, KLF8, MEF2D, PYGO2, FOXA3, ARNT, SP3, RCOR1, NR2C2, TEAD3, NRF1, ZNF641, ZBTB40, THRB, TRIM28, BCL11B, ZNF7, SAP30, KLF6, NR2F1, SP1, ZBTB1, THAP1, POLR2A, GABPA, ZEB1, GLIS1, BCL6, SOX13, MNT, JUNB, GMEB2, HCFC1, HDAC8, SMARCA4, ZBTB26, RXRB, ZFX, TAF7, GTF2F1, MLLT1, TRIM22, ARID1B, GLI4, SREBF2, HIC1, TFDP1, DPF2, CDC5L, ZBTB11, KLF1, NCOR1, HMG20B, PML, ZHX2, ZNF580, SIN3A, ID3, PRDM10, ATF1
